Paper: PMC12478272 (part 3 of 5)
Source: Rummagene, which extracts columns of genes from supplementary tables. Genes are given as human symbols even where the study used another organism, and not in the table's order.

Column: mmc1.xlsx-Table_S8-Unnamed_2
Genes (1541): A1BG A2M A2ML1 A4GALT AARS1 ABHD10 ABLIM3 ABO ACAA1 ACADM ACADVL ACAN ACAT1 ACAT2 ACBD6 ACE ACOT13 ACP1 ACP3 ACP5 ACP6 ACTN1 ACVRL1 ACY1 ACYP2 ADA2 ADAM22 ADAM23 ADAMTS13 ADAMTS5 ADAMTSL1 ADAMTSL2 ADGRE2 ADGRF5 ADGRG1 ADH1A ADH1B ADH1C ADH4 ADH5 ADH6 ADH7 ADIPOQ ADK ADSL ADSS1 AFM AFP AGER AGFG1 AGRN AGRP AGT AHSG AIDA AIF1 AIF1L AK1 AKR1A1 AKR1B1 AKR1C3 AKR1C4 AKR1D1 AKR7A2 AKR7A3 ALAD ALCAM ALDH3A1 ALDOC ALKBH3 ALPG ALPP AMBP AMIGO2 AMY1A AMY2A AMY2B ANG ANGPT1 ANGPT2 ANGPTL1 ANGPTL3 ANGPTL4 ANPEP ANTXR2 ANXA1 ANXA11 ANXA2 ANXA4 ANXA7 AOC1 AP1G2 AP2A2 APCS APEX1 APLP1 APLP2 APMAP APOA4 APOA5 APOBEC3G APOC1 APOC3 APOE APOF APOH APOL1 APOL3 APOM APRT ARF4 ARFIP1 ARHGAP1 ARHGAP25 ARHGAP45 ARHGDIB ARHGEF25 ARL3 ARRB1 ARSB ARSK ART3 ART4 AS3MT ASAH2 ASF1A ASGR1 ASIP ASL ASPH ASPN ASRGL1 ATF6B ATOX1 ATP1B2 ATRN ATXN3 AZGP1 B3GAT3 B3GLCT B3GNT2 B3GNT8 B4GALT1 B4GALT2 B4GALT6 B4GALT7 BCAM BCAN BCAT2 BCHE BDH2 BDNF BIN1 BLVRA BLVRB BMP1 BMP10 BMP7 BMPER BOC BOLA1 BOLA3 BPGM BPHL BPI BPIFB1 BPNT1 BPNT2 BRSK2 BST1 BTD BTN3A1 BTN3A3 BTNL8 C11orf68 C1QC C1QL1 C1QTNF3 C1QTNF5 C1QTNF9 C1R C1RL C1S C2 C3 C4BPA C5 C6 C7 C8G C9 CA1 CA10 CA11 CA13 CA3 CA6 CAB39 CACNA2D3 CACYBP CADM1 CADM2 CALCB CALCOCO2 CAMK2D CAPG CAPN2 CAPZA1 CARS1 CASP3 CAT CBL CBLN1 CBLN4 CBR1 CBR3 CCDC126 CCDC134 CCDC50 CCDC80 CCL11 CCL14 CCL15 CCL16 CCL17 CCL18 CCL21 CCL22 CCL23 CCL25 CCL28 CCL3 CCL3L1 CCL5 CCL7 CCL8 CCM2 CCN4 CCN5 CCNH CCT5 CD109 CD14 CD163 CD177 CD200 CD200R1 CD209 CD244 CD248 CD274 CD300A CD300C CD33 CD4 CD46 CD48 CD55 CD58 CD59 CD5L CD68 CD72 CD8A CDCP1 CDH17 CDH5 CDHR5 CDNF CDON CEACAM8 CEL CELA2A CEMIP2 CERT1 CES1 CFB CFD CFH CFHR1 CFHR2 CFHR4 CFHR5 CHAD CHGA CHGB CHI3L1 CHI3L2 CHIT1 CHKB CHL1 CHMP2A CHMP2B CHRDL2 CHST1 CHST11 CHST12 CHST15 CHST4 CHST9 CILP2 CLEC11A CLEC12A CLEC1B CLEC3B CLEC4C CLEC4G CLIC1 CLIC4 CLIC5 CLINT1 CLMP CLN5 CLPS CLSTN1 CLSTN2 CMPK1 CNDP1 CNN1 CNP CNPY3 CNRIP1 CNTFR CNTN1 CNTN2 CNTN4 CNTN5 CNTNAP2 COCH COL10A1 COL11A2 COL15A1 COL18A1 COL2A1 COL6A1 COL6A2 COL6A3 COL9A1 COLEC10 COLEC11 COLEC12 COLGALT1 COMP CP CPA4 CPB1 CPB2 CPLX1 CPM CPN2 CPNE1 CPOX CPQ CPXM1 CPZ CR1 CR2 CRABP2 CRADD CRAT CREB3L4 CREG1 CRELD1 CRHBP CRIPTO CRISP2 CRISPLD2 CRK CRKL CRLF1 CROT CRP CRTAC1 CRTAM CRYBB1 CRYZ CSF1R CSF2RB CSK CSRP1 CST1 CST2 CST3 CST4 CST5 CST6 CST7 CTRB1 CTRB2 CTSA CTSB CTSF CTSH CTSO CTSS CTSV CTSZ CX3CL1 CXCL1 CXCL10 CXCL11 CXCL12 CXCL16 CXCL2 CXCL6 CXCL9 CYB5A CYB5D2 CYB5R2 DAPK2 DAPP1 DARS1 DARS2 DBI DCLK1 DCN DCXR DDAH1 DDOST DDT DDX19A DDX19B DDX6 DECR1 DEF6 DEFB1 DKK1 DKK2 DKK3 DKKL1 DLD DLK1 DLK2 DLL1 DLL4 DMKN DNAJA4 DNAJB11 DNAJB12 DNAJB4 DNAJC10 DNAJC17 DNAJC30 DNER DNPH1 DOK2 DPEP1 DPEP2 DPP4 DPP7 DPT DPY30 DSC2 DSC3 DSCAM DSG2 DTD1 DTD2 DTYMK DUSP28 DUT DYNLL2 EBI3 ECH1 ECI1 ECI2 ECM1 EDAR EDDM3A EDIL3 EFEMP1 EFHD1 EFNA3 EFNA4 EFNA5 EFNB2 EGF EGFLAM EGFR EIF1AD EIF2B1 EIF4B EIF5A ELANE EMILIN3 ENG ENGASE ENO2 ENO3 ENPEP ENPP2 ENPP5 ENPP7 ENTPD1 ENTPD5 ENTPD6 EPB41 EPHA1 EPHA10 EPHA2 EPHA4 EPHA5 EPHB1 EPHB2 EPHB6 ERAP1 ERAP2 ERBB3 ERLEC1 ERO1B ESAM ESD ESM1 EVL F10 F11 F13B F2 F5 F7 FABP1 FABP2 FABP4 FAH FAHD1 FAIM FAM151A FAM171B FAM177A1 FAM20A FAM20B FAM234B FAM3B FAM3D FAP FAS FASN FBLN1 FBLN5 FBP1 FCER2 FCGR2A FCGR2B FCGR3A FCGR3B FCMR FCN1 FCN2 FCN3 FCRL1 FCRL4 FCRL6 FCRLB FER FERMT3 FETUB FGF2 FGF7 FGFBP1 FGFBP3 FGFR1 FGFR3 FGG FGL1 FH FHIT FIS1 FJX1 FKBP1B FKBP2 FKBP4 FKBP7 FLII FLRT2 FLRT3 FLT4 FMOD FN1 FOLH1 FOLR2 FOLR3 FREM2 FRZB FSTL1 FSTL3 FSTL4 FUT3 FUT5 FUT8 FYN G3BP1 GAA GABARAPL2 GALK1 GALNT13 GALNT16 GALNT3 GAS1 GAS6 GBP1 GBP2 GC GCA GCDH GCKR GCLM GDF15 GDI2 GFRA1 GFRA2 GFRAL GGA1 GGA3 GGH GHR GKN2 GLCE GLIPR1 GLIPR2 GLO1 GLRX GLRX2 GLRX3 GLTPD2 GLUL GM2A GMFG GMPR GMPR2 GNGT2 GNLY GNMT GNPNAT1 GNPTG GNRH2 GOLM1 GP1BA GP5 GP6 GPC1 GPC5 GPD1 GPNMB GPT GPX1 GPX7 GRAMD1C GRB2 GREM1 GREM2 GRHPR GRN GSK3A GSN GSR GSS GSTA1 GSTM1 GSTM3 GSTM4 GSTO1 GSTP1 GSTT2B GSTZ1 GUCA2B GUK1 GUSB GXYLT1 GZMA GZMK GZMM H6PD HADH HAGH HAPLN1 HAPLN4 HARS1 HAVCR1 HAVCR2 HBEGF HBZ HDAC2 HDGF HDGFL3 HDHD2 HEBP1 HEXB HEXIM1 HGF HGFAC HHIP HIBCH HINT1 HK2 HK3 HLA-DQA2 HMBS HNRNPAB HP HPCAL1 HPGDS HRG HS3ST3A1 HS3ST3B1 HS6ST1 HS6ST3 HSD17B14 HSP90B1 HSPA13 HSPA1A HSPB1 HSPG2 HSPH1 HTATIP2 HTN3 HTRA1 HYAL1 IBSP ICAM1 ICAM5 ICOSLG IDH1 IDI1 IDI2 IDUA IFI16 IFNAR1 IFNL3 IFNLR1 IGDCC4 IGF1R IGF2R IGFALS IGFBP2 IGFBP3 IGFBP6 IGFBP7 IGFLR1 IGLL1 IGLON5 IGSF3 IGSF8 IL10RB IL11RA IL12B IL12RB1 IL15RA IL16 IL17B IL17RA IL17RD IL18BP IL18R1 IL18RAP IL1R1 IL1R2 IL1RAP IL1RN IL20RA IL22RA2 IL23R IL27RA IL2RA IL2RB IL33R IL36R IL5RA IL6R IL6ST IL7R IL9 IMPA1 IMPDH1 INHBA INHBB INHBC INPP5B INSR IRAG1 IRF3 ISG15 ISLR2 ISOC1 ITGA2 ITIH1 ITIH2 ITIH3 ITIH4 ITIH5 ITLN1 ITPA IVD JAG1 JAM3 JUND KDR KIAA1549L KIFBP KIR2DL3 KIR2DL4 KIRREL2 KL KLB KLC1 KLK10 KLK11 KLK13 KLK14 KLK15 KLK7 KLK8 KLRB1 KNG1 KPNA6 KREMEN1 KRT1 KRT5 KYNU LAG3 LAMC2 LANCL2 LAP3 LAYN LBP LCN1 LCP1 LCT LDHA LDLRAP1 LEAP2 LECT2 LEFTY2 LEPR LGALS2 LGALS3 LGALS3BP LGALS4 LGALS9 LGALSL LGMN LGR4 LGR5 LHB LIFR LILRA2 LILRA4 LILRA5 LILRA6 LILRB1 LILRB2 LILRB3 LILRB5 LIN7B LINGO1 LINGO3 LIPN LMAN2 LMAN2L LOXL3 LPO LRIG1 LRIG3 LRP10 LRP11 LRP4 LRP8 LRPAP1 LRRC15 LRRC32 LRRC4C LRRTM2 LSAMP LTA4H LTBP4 LUM LY75 LY86 LY9 LYN LYPD3 LYVE1 MAN1A2 MAN1C1 MAN2B2 MANBA MANEA MANF MANSC1 MANSC4 MAP1LC3B MAP2K1 MAPK13 MAPK14 MAPK3 MAPK9 MAPKAPK2 MAPRE1 MASP1 MATN2 MATN3 MATN4 MAX MBL2 MCL1 MDGA1 MDGA2 MDH1 MDH2 MDK MESD MET METAP1 METTL24 MFAP2 MFAP4 MFGE8 MFNG MGAT2 MGAT4B MGAT4C MGP MIA MICA MICB MIF MINPP1 MLN MMAB MMP1 MMP10 MMP12 MMP13 MMP16 MMP19 MMP2 MMP7 MMP8 MMP9 MPO MRC1 MRC2 MSMB MSR1 MST1 MTHFD1 MTHFS MTHFSD MTIF3 MTRF1L MUC16 MX1 MXRA7 MXRA8 MYBPC1 MYO6 MYOC MYOM2 NAAA NADK NAGK NAGLU NAGPA NANS NAP1L4 NAPA NAXE NBL1 NCAM1 NCAM2 NCAN NCF1 NCK2 NCR1 NCR3 NDNF NDST1 NECTIN2 NEGR1 NEK7 NELL1 NEO1 NFASC NFU1 NID1 NID2 NLGN1 NLGN2 NMB NME2 NME4 NMI NMRAL1 NMT2 NOG NOTCH1 NOTCH3 NOTUM NPL NPNT NPPB NPTX1 NPTX2 NPTXR NPW NQO1 NQO2 NRP1 NRP2 NSFL1C NT5C NT5C2 NT5C3A NT5C3B NT5E NT5M NTF3 NTM NTN1 NTN4 NTNG1 NTRK2 NTRK3 NUCB1 NUDCD3 NUDT12 NUDT2 NUDT5 NUDT9 OAF OBP2B OGN OLA1 OLFM1 OLFM2 OLFML3 OMD OMG OPRPN OSMR OVCA2 OXT P4HB PAK4 PAM PARK7 PATE4 PCBD1 PCDH10 PCDH9 PCK1 PCNP PCOLCE PCOLCE2 PCSK1 PCSK7 PCSK9 PCYOX1 PDAP1 PDCD1LG2 PDCD5 PDCD6 PDCD6IP PDE5A PDGFD PDGFRA PDGFRB PDGFRL PDHX PDIA3 PDIA5 PDLIM1 PDLIM4 PDXK PEAR1 PEBP1 PENK PF4 PF4V1 PFKM PGAM2 PGD PGLS PGLYRP1 PGLYRP2 PGLYRP3 PGM1 PGP PHPT1 PI3 PIANP PIGR PILRA PIP PIP4K2A PKDCC PKP2 PLA2G12B PLA2G2A PLA2G7 PLA2R1 PLAT PLAU PLAUR PLCG1 PLCG2 PLD3 PLEK PLEKHA1 PLEKHA7 PLG PLOD2 PLTP PLXNA1 PLXNA4 PLXNB2 PLXNC1 PLXND1 PMEL PMM2 PNKP PNLIPRP1 PNLIPRP2 PNP POFUT1 POFUT3 POGLUT1 POGLUT3 POR POSTN PPA1 PPCS PPFIA1 PPIA PPIC PPID PPIE PPIF PPIH PPIL1 PPM1A PPME1 PPP1R1A PPP2R5A PPT1 PRCP PRDX1 PRDX3 PRDX6 PREP PRG3 PRKCA PRKCB PRKCSH PROC PROK2 PROS1 PRPSAP1 PRPSAP2 PRSS1 PRSS2 PRSS22 PRSS3 PRSS57 PRSS8 PRTN3 PRXL2A PSAP PSAPL1 PSAT1 PSG3 PSG4 PSG5 PSG7 PSG9 PSMB1 PSMB4 PSMD9 PSME2 PTGDS PTGFRN PTGR1 PTGR3 PTK7 PTPRJ PTPRU PXDN PYGL PYY PZP QDPR QPCT QPCTL QSOX2 RAB1A RAB21 RAB5A RAB6B RAC1 RAD23B RARRES1 RARRES2 RBM17 RBP1 RBP4 RBP5 RBP7 RDX RECQL REG1A REG1B REG3A REG3G REG4 RELT REN RET RETN REXO2 RFK RGMA RGMB RHOC RIDA RIPK2 RMDN1 RNASE1 RNASE2 RNASE3 RNASE4 RNASE6 RNASET2 RNPEP ROBO1 ROR1 ROR2 RPE RPIA RPN1 RRM1 RRM2B RSPO1 RSPO3 RSPO4 RTN4IP1 RTN4R RTP4 S100A12 S100A14 S100A16 S100A2 S100A4 S100A6 S100A7 S100A9 SAA1 SAA2 SAA4 SAR1A SARS2 SAT2 SBDS SCARA5 SCARF1 SCARF2 SCG3 SCGB3A1 SCIN SCO2 SCUBE1 SCUBE3 SECTM1 SELE SELENOM SELENOW SELL SELP SELPLG SEMA3C SEMA3E SEMA3G SEMA4A SEMA4D SEMA5A SEMA6A SERPINA1 SERPINA10 SERPINA11 SERPINA12 SERPINA3 SERPINA4 SERPINA5 SERPINA9 SERPINB1 SERPINB13 SERPINB5 SERPINB8 SERPIND1 SERPINE1 SERPINE2 SERPINF1 SERPINF2 SERPING1 SERPINH1 SEZ6L SFRP1 SFRP4 SFTPB SFTPD SH3BGRL2 SH3BGRL3 SH3BP2 SH3GLB2 SHANK3 SHBG SHC1 SHH SHMT1 SIGLEC12 SIGLEC14 SIGLEC15 SIGLEC5 SIGLEC6 SIGLEC7 SIGLEC9 SIRPA SIRPB1 SIRPG SLAMF1 SLAMF6 SLAMF7 SLIT2 SLITRK1 SLITRK3 SLITRK5 SLITRK6 SMAD1 SMAD2 SMAP1 SMOC1 SMOC2 SMPD1 SMPDL3A SMTN SNTB1 SNUPN SNX1 SNX8 SOD3 SORD SPARC SPARCL1 SPATA20 SPHK1 SPINK1 SPINK2 SPINK4 SPINK5 SPINK6 SPINK7 SPINT1 SPINT2 SPOCK2 SPOCK3 SPON1 SPON2 SPP1 SRA1 SRGN SRI SRL ST13 ST3GAL1 ST3GAL6 ST6GALNAC6 ST8SIA6 STAMBP STARD5 STAT3 STAT6 STC1 STIM1 STMN1 STX7 STX8 SUGT1 SULT1A3 SULT2A1 SUMO3 SVEP1 SWAP70 SYK TAC1 TAFA5 TAGLN2 TALDO1 TAPBP TAPBPL TARS1 TAX1BP3 TBCB TBCE TBL2 TCL1A TCN1 TCN2 TEC TEK TESC TF TFF1 TFF2 TFPI TFPI2 TFRC TGFBI TGFBR3 TGM2 TGM4 THBS2 THBS3 THBS4 THG1L THSD1 TIE1 TIGIT TIMD4 TIMP2 TIMP3 TIMP4 TINAGL1 TIRAP TLL1 TLR1 TLR3 TMEFF1 TMEM106B TMEM132A TMEM132B TMEM132C TMEM132D TMEM190 TMPO TNC TNFAIP3 TNFAIP6 TNFAIP8 TNFRSF11B TNFRSF17 TNFRSF19 TNFRSF1A TNFRSF1B TNFRSF21 TNFRSF6B TNFSF12 TNFSF13B TNFSF15 TNFSF8 TNR TNXB TOLLIP TP53I3 TPI1 TPP1 TPSAB1 TPSB2 TPST1 TPST2 TPT1 TRABD2A TREM1 TREM2 TREML2 TRIL TRIM3 TRIP10 TSG101 TSTD1 TWSG1 TXNDC12 TXNDC15 TXNDC5 TXNL4B TXNRD1 TYMP TYRO3 UBASH3B UBE2F UBE2I UBE2K UBE2N UBLCP1 UCMA UFC1 UGDH UGT1A1 UGT1A6 ULBP3 UNC45A UNC5B UNC5C UNC5D UROD UROS USP15 USP8 UST UXS1 VASN VAT1 VAV1 VCAM1 VEGFA VEGFC VIM VIT VNN2 VOPP1 VPS26A VPS4A VSIR VTA1 VTI1B VWA1 VWA2 VWC2 WARS1 WFDC1 WFDC2 WFDC5 WFIKKN1 WFIKKN2 WIF1 XCL2 XPNPEP1 XRCC4 XXYLT1 YWHAB YWHAG YWHAH ZFAND1 ZYX

Column: mmc1.xlsx-Table_S8-Unnamed_5
Genes (1533): A1BG A2M A2ML1 A4GALT AARS1 ABHD10 ABLIM3 ABO ACAA1 ACADM ACADVL ACAN ACAT1 ACAT2 ACBD6 ACE ACOT13 ACP1 ACP3 ACP5 ACP6 ACTN1 ACVRL1 ACY1 ACYP2 ADA2 ADAM22 ADAM23 ADAMTS13 ADAMTS5 ADAMTSL1 ADAMTSL2 ADGRE2 ADGRE5 ADGRF5 ADGRG1 ADH1A ADH1B ADH1C ADH4 ADH5 ADH6 ADH7 ADIPOQ ADK ADSL ADSS1 AFM AFP AGER AGFG1 AGRN AGRP AGT AHSG AIDA AIF1 AIF1L AK1 AKR1A1 AKR1B1 AKR1C3 AKR1C4 AKR1D1 AKR7A2 AKR7A3 ALAD ALCAM ALDH3A1 ALDOC ALKBH3 ALPG ALPP AMBP AMIGO2 AMY1C AMY2A AMY2B ANG ANGPT1 ANGPT2 ANGPTL1 ANGPTL3 ANGPTL4 ANPEP ANTXR2 ANXA1 ANXA11 ANXA2 ANXA4 ANXA7 AOC1 AP1G2 AP2A2 APCS APEX1 APLP1 APLP2 APMAP APOA4 APOA5 APOBEC3G APOC1 APOC3 APOE APOF APOH APOL1 APOL3 APOM APRT ARF4 ARFIP1 ARHGAP1 ARHGAP25 ARHGAP45 ARHGDIB ARHGEF25 ARL3 ARRB1 ARSB ARSK ART3 ART4 AS3MT ASAH2 ASF1A ASGR1 ASIP ASL ASPH ASPN ASRGL1 ATOX1 ATP1B2 ATRN ATXN3 AZGP1 B3GAT3 B3GLCT B3GNT2 B3GNT8 B4GALT1 B4GALT2 B4GALT6 B4GALT7 BCAM BCAN BCAT2 BCHE BDH2 BDNF BIN1 BLVRA BLVRB BMP1 BMP10 BMP7 BMPER BOC BOLA1 BOLA3 BPGM BPHL BPI BPIFB1 BPNT1 BPNT2 BRSK2 BST1 BTD BTN3A1 BTN3A3 BTNL8 C11orf68 C1QC C1QL1 C1QTNF3 C1QTNF5 C1QTNF9 C1R C1RL C1S C2 C3 C4BPA C5 C6 C7 C8G C9 CA1 CA10 CA11 CA13 CA3 CA6 CAB39 CACNA2D3 CACYBP CADM1 CADM2 CALCB CALCOCO2 CAMK2D CAPG CAPN2 CAPZA1 CARS1 CASP3 CAT CBL CBLIF CBLN1 CBLN4 CBR1 CBR3 CCDC126 CCDC134 CCDC50 CCDC80 CCL11 CCL14 CCL16 CCL17 CCL21 CCL22 CCL25 CCL28 CCL5 CCL7 CCL8 CCM2 CCN3 CCN4 CCN5 CCNH CCT5 CD109 CD14 CD163 CD177 CD200 CD200R1 CD209 CD244 CD248 CD274 CD300A CD300C CD33 CD4 CD46 CD48 CD55 CD58 CD59 CD5L CD68 CD72 CD8A CDCP1 CDH17 CDH5 CDHR5 CDNF CDON CEACAM8 CEL CELA2A CEMIP2 CERT1 CES1 CFD CFH CFHR1 CFHR2 CFHR4 CFHR5 CHAD CHGA CHGB CHI3L1 CHI3L2 CHIT1 CHKB CHL1 CHMP2A CHMP2B CHMP3 CHRDL2 CHST1 CHST11 CHST12 CHST15 CHST4 CHST9 CILP2 CLEC11A CLEC12A CLEC1B CLEC3B CLEC4C CLEC4G CLIC1 CLIC4 CLIC5 CLINT1 CLMP CLN5 CLPS CLSTN1 CLSTN2 CMPK1 CNDP1 CNN1 CNP CNPY3 CNRIP1 CNTFR CNTN1 CNTN2 CNTN4 CNTN5 CNTNAP2 COCH COL10A1 COL15A1 COL18A1 COL2A1 COL6A1 COL6A2 COL6A3 COL9A1 COLEC10 COLEC11 COLEC12 COLGALT1 COMP CP CPA4 CPB1 CPB2 CPLX1 CPM CPN2 CPNE1 CPOX CPQ CPXM1 CPZ CR1 CR2 CRABP2 CRADD CRAT CREB3L4 CREG1 CRELD1 CRHBP CRIPTO CRISP2 CRISPLD2 CRK CRKL CRLF1 CROT CRP CRTAC1 CRTAM CRYBB1 CRYZ CSF1R CSF2RB CSK CSRP1 CST1 CST2 CST3 CST4 CST5 CST6 CST7 CTRB1 CTRB2 CTSA CTSB CTSF CTSH CTSO CTSS CTSV CTSZ CX3CL1 CXCL1 CXCL10 CXCL11 CXCL12 CXCL16 CXCL2 CXCL6 CXCL9 CYB5A CYB5D2 CYB5R2 DAPK2 DAPP1 DARS1 DARS2 DBI DCLK1 DCN DCXR DDAH1 DDOST DDT DDX19A DDX19B DDX6 DECR1 DEF6 DEFB1 DKK1 DKK2 DKK3 DKKL1 DLD DLK1 DLK2 DLL1 DLL4 DMKN DNAJA4 DNAJB11 DNAJB12 DNAJB4 DNAJC10 DNAJC17 DNAJC30 DNER DNPH1 DOK2 DPEP1 DPEP2 DPP4 DPP7 DPT DPY30 DSC2 DSC3 DSCAM DSG2 DTD1 DTD2 DTYMK DUSP13B DUSP28 DUT DYNLL2 EBI3 ECH1 ECI1 ECI2 ECM1 EDAR EDDM3A EDIL3 EFEMP1 EFHD1 EFNA3 EFNA4 EFNA5 EFNB2 EGF EGFLAM EGFR EIF1AD EIF2B1 EIF4B EIF5A ELANE EMILIN3 ENG ENGASE ENO2 ENO3 ENPEP ENPP2 ENPP5 ENPP7 ENTPD1 ENTPD5 ENTPD6 EPB41 EPHA1 EPHA10 EPHA2 EPHA4 EPHA5 EPHB1 EPHB2 EPHB6 ERAP1 ERAP2 ERBB3 ERLEC1 ERO1B ESAM ESD ESM1 EVL F10 F11 F13B F2 F5 F7 FABP1 FABP2 FABP4 FAH FAHD1 FAIM FAM151A FAM171B FAM177A1 FAM20A FAM20B FAM234B FAM3B FAM3D FAP FAS FASN FBLN1 FBLN5 FBP1 FCER2 FCGR2A FCGR2B FCGR3A FCGR3B FCMR FCN1 FCN2 FCN3 FCRL1 FCRL4 FCRL6 FCRLB FER FERMT3 FETUB FGF2 FGF7 FGFBP1 FGFBP3 FGFR1 FGFR3 FGG FGL1 FH FHIT FIS1 FJX1 FKBP1B FKBP2 FKBP4 FKBP7 FLII FLRT2 FLRT3 FLT4 FMOD FN1 FOLH1 FOLR2 FOLR3 FREM2 FRZB FSTL1 FSTL3 FSTL4 FUT3 FUT5 FUT8 FYN G3BP1 GAA GABARAPL2 GALK1 GALNT13 GALNT16 GALNT3 GAS1 GAS6 GBP1 GBP2 GC GCA GCDH GCKR GCLM GDF15 GDI2 GFRA1 GFRA2 GFRAL GGA1 GGA3 GGH GHR GKN2 GLCE GLIPR1 GLIPR2 GLO1 GLRX GLRX2 GLRX3 GLTPD2 GLUL GM2A GMFG GMPR GMPR2 GNGT2 GNLY GNMT GNPNAT1 GNPTG GNRH2 GOLM1 GP1BA GP5 GP6 GPC1 GPC5 GPD1 GPNMB GPT GPX1 GPX7 GRAMD1C GRB2 GREM2 GRHPR GRN GSK3A GSN GSR GSS GSTA1 GSTM1 GSTM3 GSTM4 GSTO1 GSTP1 GSTT2B GSTZ1 GUCA2B GUK1 GUSB GXYLT1 GZMA GZMK GZMM H6PD HADH HAGH HAPLN1 HAPLN4 HARS1 HAVCR1 HAVCR2 HBEGF HBZ HDAC2 HDGF HDGFL3 HDHD2 HEBP1 HEXB HEXIM1 HGF HGFAC HHIP HIBCH HINT1 HK2 HK3 HMBS HNRNPAB HP HPCAL1 HPGDS HRG HS3ST3A1 HS3ST3B1 HS6ST1 HS6ST3 HSD17B14 HSP90B1 HSPA13 HSPA1A HSPB1 HSPG2 HSPH1 HTATIP2 HTN3 HTRA1 HYAL1 IBSP ICAM1 ICAM5 ICOSLG IDH1 IDI1 IDI2 IDUA IFI16 IFNAR1 IFNL3 IFNLR1 IGDCC4 IGF1R IGF2R IGFALS IGFBP2 IGFBP3 IGFBP6 IGFBP7 IGFLR1 IGLL1 IGLON5 IGSF3 IGSF8 IL10RB IL11RA IL12B IL12RB1 IL15RA IL16 IL17B IL17RA IL17RD IL18BP IL18R1 IL18RAP IL1R1 IL1R2 IL1RAP IL1RN IL20RA IL22RA2 IL23R IL27RA IL2RA IL2RB IL33R IL36R IL5RA IL6R IL6ST IL7R IL9 IMPA1 IMPDH1 INHBA INHBB INHBC INPP5B INSR IRAG1 IRF3 ISG15 ISLR2 ISOC1 ITGA2 ITIH1 ITIH2 ITIH3 ITIH4 ITIH5 ITLN1 ITPA IVD JAG1 JAM3 JUND KDR KIAA1549L KIFBP KIR2DL3 KIR2DL4 KIRREL2 KL KLB KLC1 KLK10 KLK11 KLK13 KLK14 KLK15 KLK7 KLK8 KLRB1 KNG1 KPNA6 KREMEN1 KRT1 KRT5 KYNU LAG3 LAMC2 LANCL2 LAP3 LAYN LBP LCN1 LCP1 LCT LDHA LDLRAP1 LEAP2 LECT2 LEFTY2 LEPR LGALS2 LGALS3 LGALS3BP LGALS4 LGALS9 LGALSL LGMN LGR4 LGR5 LHB LIFR LILRA2 LILRA4 LILRA5 LILRA6 LILRB2 LILRB3 LILRB5 LIN7B LINGO1 LINGO3 LIPN LMAN2 LMAN2L LOXL3 LPO LRIG1 LRIG3 LRP10 LRP11 LRP4 LRP8 LRPAP1 LRRC15 LRRC32 LRRC4C LRRTM2 LSAMP LTA4H LTBP4 LUM LY75 LY86 LY9 LYN LYPD3 LYVE1 MAN1A2 MAN1C1 MAN2B2 MANBA MANEA MANF MANSC1 MANSC4 MAP1LC3B MAP2K1 MAPK13 MAPK14 MAPK3 MAPK9 MAPKAPK2 MAPRE1 MASP1 MATN2 MATN3 MATN4 MAX MBL2 MCL1 MDGA1 MDGA2 MDH1 MDH2 MDK MESD MET METAP1 METTL24 MFAP2 MFAP4 MFGE8 MFNG MGAT2 MGAT4B MGAT4C MGP MIA MICB MIF MINPP1 MLN MMAB MMP1 MMP10 MMP12 MMP13 MMP16 MMP19 MMP2 MMP7 MMP8 MMP9 MPO MRC1 MRC2 MSMB MSR1 MST1 MTHFD1 MTHFS MTHFSD MTIF3 MTRF1L MUC16 MX1 MXRA7 MXRA8 MYBPC1 MYO6 MYOC MYOM2 MZB1 NAAA NADK NAGK NAGLU NAGPA NANS NAP1L4 NAPA NAXE NCAM1 NCAM2 NCAN NCF1 NCK2 NCR1 NCR3 NDNF NDST1 NECTIN2 NEGR1 NEK7 NELL1 NEO1 NFASC NFU1 NID1 NID2 NLGN1 NLGN2 NMB NME2 NME4 NMI NMRAL1 NMT2 NOG NOTCH1 NOTCH3 NOTUM NPL NPNT NPPB NPTX1 NPTX2 NPTXR NPW NQO1 NQO2 NRP1 NRP2 NSFL1C NT5C NT5C2 NT5C3A NT5C3B NT5E NT5M NTF3 NTM NTN1 NTN4 NTNG1 NTRK2 NTRK3 NUCB1 NUDCD3 NUDT12 NUDT2 NUDT5 NUDT9 OAF OBP2B OGN OLA1 OLFM1 OLFM2 OLFML3 OMD OMG OPRPN OSMR OVCA2 OXT P4HB PAK4 PAM PARK7 PATE4 PCBD1 PCDH10 PCDH9 PCK1 PCNP PCOLCE PCOLCE2 PCSK1 PCSK7 PCSK9 PCYOX1 PDAP1 PDCD1LG2 PDCD5 PDCD6 PDCD6IP PDE5A PDGFD PDGFRA PDGFRB PDGFRL PDHX PDIA3 PDIA5 PDLIM1 PDLIM4 PDXK PEAR1 PEBP1 PENK PF4 PF4V1 PFKM PGAM2 PGD PGLS PGLYRP1 PGLYRP2 PGLYRP3 PGM1 PGP PHPT1 PI3 PIANP PIGR PILRA PIP PIP4K2A PKDCC PKP2 PLA2G12B PLA2G2A PLA2G7 PLA2R1 PLAT PLAU PLAUR PLCG1 PLCG2 PLD3 PLEK PLEKHA1 PLEKHA7 PLG PLOD2 PLTP PLXNA1 PLXNA4 PLXNB2 PLXNC1 PLXND1 PMEL PMM2 PNKP PNLIPRP1 PNLIPRP2 PNP POFUT1 POFUT3 POGLUT1 POGLUT3 POR POSTN PPA1 PPCS PPFIA1 PPIA PPIC PPID PPIE PPIF PPIH PPIL1 PPM1A PPME1 PPP1R1A PPP2R5A PPT1 PRCP PRDX1 PRDX3 PRDX6 PREP PRG3 PRKCA PRKCB PRKCSH PROC PROK2 PROS1 PRPSAP1 PRPSAP2 PRSS1 PRSS2 PRSS22 PRSS3 PRSS57 PRSS8 PRTN3 PRXL2A PSAP PSAPL1 PSAT1 PSG3 PSG4 PSG5 PSG7 PSG9 PSMB1 PSMB4 PSMD9 PSME2 PTGDS PTGFRN PTGR1 PTGR3 PTK7 PTPRJ PTPRU PXDN PYGL PYY PZP QDPR QPCT QPCTL QSOX2 RAB1A RAB21 RAB5A RAB6B RAC1 RAD23B RARRES1 RARRES2 RBM17 RBP1 RBP4 RBP5 RBP7 RDX RECQL REG1A REG1B REG3A REG3G REG4 RELT REN RET RETN REXO2 RFK RGMA RGMB RHOC RIDA RIPK2 RMDN1 RNASE1 RNASE2 RNASE3 RNASE4 RNASE6 RNASET2 RNPEP ROBO1 ROR1 ROR2 RPE RPIA RPN1 RRM1 RRM2B RSPO1 RSPO3 RSPO4 RTN4IP1 RTN4R RTP4 S100A12 S100A14 S100A16 S100A2 S100A4 S100A6 S100A7 S100A9 SAA1 SAA2 SAA4 SAR1A SARS2 SAT2 SBDS SCARA5 SCARF1 SCARF2 SCG3 SCGB3A1 SCIN SCO2 SCUBE1 SCUBE3 SECTM1 SELE SELENOM SELENOW SELL SELP SELPLG SEMA3C SEMA3E SEMA3G SEMA4A SEMA4D SEMA5A SEMA6A SERPINA1 SERPINA10 SERPINA11 SERPINA12 SERPINA3 SERPINA4 SERPINA5 SERPINA9 SERPINB1 SERPINB13 SERPINB5 SERPINB8 SERPIND1 SERPINE1 SERPINE2 SERPINF1 SERPINF2 SERPING1 SERPINH1 SEZ6L SFRP1 SFRP4 SFTPB SFTPD SH3BGRL2 SH3BGRL3 SH3BP2 SH3GLB2 SHANK3 SHBG SHC1 SHH SHMT1 SIGLEC12 SIGLEC14 SIGLEC15 SIGLEC5 SIGLEC6 SIGLEC7 SIGLEC9 SIRPA SIRPB1 SIRPG SLAMF1 SLAMF6 SLAMF7 SLIT2 SLITRK1 SLITRK3 SLITRK5 SLITRK6 SMAD1 SMAD2 SMAP1 SMOC1 SMOC2 SMPD1 SMPDL3A SMTN SNTB1 SNUPN SNX1 SNX8 SOD3 SORD SPARC SPARCL1 SPATA20 SPHK1 SPINK1 SPINK2 SPINK4 SPINK5 SPINK6 SPINK7 SPINT1 SPINT2 SPOCK2 SPOCK3 SPON1 SPON2 SPP1 SRA1 SRGN SRI SRL ST13 ST3GAL1 ST3GAL6 ST6GALNAC6 ST8SIA6 STAMBP STARD5 STAT3 STAT6 STC1 STIM1 STMN1 STX7 STX8 SUGT1 SULT1A3 SULT2A1 SUMO3 SVEP1 SWAP70 SYK TAC1 TAFA5 TAGLN2 TALDO1 TAPBPL TARS1 TAX1BP3 TBCB TBCE TBL2 TCL1A TCN1 TCN2 TEC TEK TESC TF TFF1 TFF2 TFPI TFPI2 TFRC TGFBI TGFBR3 TGM2 TGM4 THBS2 THBS3 THBS4 THG1L THSD1 TIE1 TIGIT TIMD4 TIMP2 TIMP3 TIMP4 TINAGL1 TIRAP TLL1 TLR1 TLR3 TMEFF1 TMEM106B TMEM132A TMEM132B TMEM132C TMEM132D TMEM190 TMPO TNC TNFAIP3 TNFAIP6 TNFAIP8 TNFRSF11B TNFRSF17 TNFRSF19 TNFRSF1A TNFRSF1B TNFRSF21 TNFRSF6B TNFSF12 TNFSF13B TNFSF15 TNFSF8 TNR TNXB TOLLIP TP53I3 TPI1 TPP1 TPSAB1 TPSB2 TPST1 TPST2 TPT1 TRABD2A TREM1 TREM2 TREML2 TRIL TRIM3 TRIP10 TSG101 TSTD1 TWSG1 TXNDC12 TXNDC15 TXNDC5 TXNL4B TXNRD1 TYMP TYRO3 UBASH3B UBE2F UBE2I UBE2K UBE2N UBLCP1 UCMA UFC1 UGDH UGT1A1 UGT1A6 ULBP3 UNC45A UNC5B UNC5C UNC5D UROD UROS USP15 USP8 UST UXS1 VASN VAT1 VAV1 VCAM1 VEGFA VEGFC VIM VIT VNN2 VOPP1 VPS26A VPS4A VSIR VTA1 VTI1B VWA1 VWA2 VWC2 WARS1 WFDC1 WFDC2 WFDC5 WFIKKN1 WFIKKN2 WIF1 XCL2 XPNPEP1 XRCC4 XXYLT1 YWHAB YWHAG YWHAH ZFAND1 ZYX
